Gene lists read by software from the paper's tables and supplementary files (Rummagene). Names were converted to human gene symbols, whatever the organism studied; row order is not kept.

Genes (26): ACTL9, ATG4D, CCDC34, CFAP58, CFAP61, DNAAF1, DNAH10, DNAH11, DNAH7, DNAH8, DNHD1, DRC3, GCNA, IFT140, IGSF1, LRRC23, MSH5, ODAD3, PNLDC1, RSPH4A, SHOC1, SLC26A8, SPATA22, TERB1, TKTL1, TTC12
Column: fendo-16-1643543.nxml-Table_1-Gene

Genes (73): ACTL7A, ADCY10, ADGRG2, AMH, AMHR2, ANOS1, AR, ARL2BP, ARMC2, AURKC, BCORL1, CCDC39, CCDC40, CDC14A, CFAP43, CFAP44, CFAP69, CFTR, CHD7, CYP19A1, DHH, DMC1, DMRT1, DNAAF11, DNAAF19, DNAAF2, DNAAF4, DNAAF6, DNAH1, DNAH17, DNAH5, DNAH6, DNAI1, DPY19L2, FANCA, FANCM, FGFR1, FSIP2, HYDIN, KASH5, KISS1R, M1AP, MAP3K1, MEIOB, MNS1, MSH4, NR0B1, NR5A1, ODAD2, PLCZ1, PLK4, PMFBP1, PROKR2, QRICH2, RHOXF1, RSPH3, RXFP2, SEMA3A, SEPTIN12, SLC9A3, SOX10, SPEF2, SRY, STAG3, SUN5, SYCE1, SYCP2, TDRD9, TEX11, TEX15, TSGA10, USP26, ZMYND15
Column: fendo-16-1643543.nxml-Table_3-Isolated_infertility

Genes (185): ACE, ACR, ACTL7A, ACTL9, ADAD1, ADAD2, ADCY10, ADGB, ADGRG2, AK7, AKAP3, AKAP4, AMELY, AMH, AMHR2, AMZ2, ANOS1, AP5Z1, AR, ARL2BP, ARMC2, ARMC3, ATG4D, AURKC, BCORL1, BRD2, BRWD1, C14orf39, CA12, CALR3, CBY2, CC2D1B, CCDC34, CCDC39, CCDC40, CCDC62, CCDC9, CCNB3, CD1D, CD63, CDC14A, CDK5RAP2, CEP112, CEP192, CEP78, CFAP43, CFAP44, CFAP47, CFAP57, CFAP58, CFAP61, CFAP69, CFTR, CHD7, CHPT1, COL4A3, CYP19A1, DHH, DMC1, DMRT1, DNAAF1, DNAAF11, DNAAF19, DNAAF2, DNAAF3, DNAAF4, DNAAF6, DNAH1, DNAH10, DNAH11, DNAH17, DNAH2, DNAH5, DNAH6, DNAH7, DNAH8, DNAH9, DNAI1, DNALI1, DND1, DNHD1, DPY19L2, DRC1, DRC3, DRC4, FANCA, FANCM, FGFR1, FKBPL, FSIP2, GCNA, GJB2, HFM1, HIPK4, HSF2, HYAL3, HYDIN, IFT140, IFT74, IGSF1, INHA, ITPRID2, KASH5, KIAA1210, KIF3B, KISS1R, LRRC23, M1AP, MAJIN, MAP3K1, MBOAT1, MEIOB, MNS1, MSH4, MSH5, MT-ND1, MT-ND5, NEURL4, NPHP4, NR5A1, NUP210L, PIWIL2, PIWIL4, PLCZ1, PLK4, PMFBP1, PNLDC1, POLR2C, PROKR2, QRICH2, RHOXF1, RPL10L, RSPH3, RSPH4A, RSPH6A, RXFP2, SCNN1B, SEMA3A, SEMA3E, SEMA5A, SEPTIN12, SEPTIN4, SHOC1, SLC26A4, SLC26A8, SLC30A7, SLC9A3, SLC9C1, SOX10, SPACA1, SPAG6, SPATA22, SPATC1L, SPEF2, SPEM1, SRY, STAG3, STX2, SUN1, SUN5, SYCE1, SYCP2, TAF4B, TAF7L, TDRD9, TERB1, TERB2, TEX11, TEX15, TKTL1, TRIOBP, TSGA10, TSSK1B, TTC12, TUBA3C, USP26, USP9Y, VCX3A, VHL, WDR19, ZCWPW1, ZFPM2, ZMYND12, ZMYND15, ZPBP
Column: Table2.xlsx-All_articles_and_genes-Gene

Genes (184): ACE, ACR, ACTL7A, ACTL9, ADAD1, ADAD2, ADCY10, ADGB, ADGRG2, AK7, AKAP3, AKAP4, AMELY, AMH, AMHR2, AMZ2, ANOS1, AP5Z1, AR, ARL2BP, ARMC2, ARMC3, ATG4D, AURKC, BCORL1, BRD2, BRWD1, C14orf39, CA12, CALR3, CBY2, CC2D1B, CCDC34, CCDC39, CCDC40, CCDC62, CCDC9, CCNB3, CD1D, CD63, CDC14A, CDK5RAP2, CEP112, CEP192, CEP78, CFAP43, CFAP44, CFAP47, CFAP57, CFAP58, CFAP61, CFAP69, CFTR, CHD7, CHPT1, COL4A3, CYP19A1, DHH, DMC1, DMRT1, DNAAF1, DNAAF11, DNAAF2, DNAAF3, DNAAF4, DNAAF6, DNAH1, DNAH10, DNAH11, DNAH17, DNAH2, DNAH5, DNAH6, DNAH7, DNAH8, DNAH9, DNAI1, DNALI1, DND1, DNHD1, DPY19L2, DRC1, DRC3, DRC4, FANCA, FANCM, FGFR1, FKBPL, FSIP2, GCNA, GJB2, HFM1, HIPK4, HSF2, HYAL3, HYDIN, IFT140, IFT74, IGSF1, INHA, ITPRID2, KASH5, KIAA1210, KIF3B, KISS1R, LRRC23, M1AP, MAJIN, MAP3K1, MBOAT1, MEIOB, MNS1, MSH4, MSH5, MT-ND1, MT-ND5, NEURL4, NPHP4, NR5A1, NUP210L, PIWIL2, PIWIL4, PLCZ1, PLK4, PMFBP1, PNLDC1, POLR2C, PROKR2, QRICH2, RHOXF1, RPL10L, RSPH3, RSPH4A, RSPH6A, RXFP2, SCNN1B, SEMA3A, SEMA3E, SEMA5A, SEPTIN12, SEPTIN4, SHOC1, SLC26A4, SLC26A8, SLC30A7, SLC9A3, SLC9C1, SOX10, SPACA1, SPAG6, SPATA22, SPATC1L, SPEF2, SPEM1, SRY, STAG3, STX2, SUN1, SUN5, SYCE1, SYCP2, TAF4B, TAF7L, TDRD9, TERB1, TERB2, TEX11, TEX15, TKTL1, TRIOBP, TSGA10, TSSK1B, TTC12, TUBA3C, USP26, USP9Y, VCX3A, VHL, WDR19, ZCWPW1, ZFPM2, ZMYND12, ZMYND15, ZPBP
Column: Table2.xlsx-191_GDRs-Gene

Genes (48): ACR, ACTL7A, ADCY10, AKAP3, ARL2BP, ARMC2, BCORL1, BRD2, CCDC39, CCDC40, DHH, DMC1, DMRT1, DNAAF4, DNAAF6, DNAH17, DNAH5, DNAH6, DNAI1, FANCA, FKBPL, FSIP2, GJB2, HYDIN, KASH5, MAP3K1, MEIOB, MNS1, MSH4, PLK4, RHOXF1, RXFP2, SEMA3E, SEPTIN12, SLC9A3, SLC9C1, SPACA1, SPEF2, STAG3, SYCE1, SYCP2, TAF7L, TDRD9, TSGA10, TSSK1B, USP9Y, ZFPM2, ZMYND15
Column: Table3.xlsx-Clinical_validity_updates-Clinical_validity_updates_of_male_infertility_genes_Comparison_with_Houston_et_al

Paper: PMC12422931
